Source: Rummagene, which extracts columns of genes from supplementary tables. Genes are given as human symbols even where the study used another organism, and not in the table's order.

Genes (16): ASXL1, BCOR, CBL, DNMT3A, EZH2, FLT3, KRAS, NPM1, NRAS, PTPN11, RUNX1, SETBP1, SRSF2, TET2, U2AF1, ZRSR2
Column: biomedicines-12-02476.nxml-Table_1-Variable

Paper: PMC11591710
